Paper: PMC8544000
Source: Rummagene, which extracts columns of genes from supplementary tables. Genes are given as human symbols even where the study used another organism, and not in the table's order.

Column: v1.xml-TABLE_E2-Gene
Genes (8): MAP1LC3B, OPTN, GUSB, MAP1LC3A, ULK1, ATG5, PINK1, GAPDH
